Paper: PMC12951962
Source: Rummagene, which extracts columns of genes from supplementary tables. Genes are given as human symbols even where the study used another organism, and not in the table's order.

Column: Supplemental_Table_S2.xlsx-Supplemental_Table_S2-Unnamed_5
Genes (8): DMPK, CFTR, USH1C, FMR1, BRCA1, DMD, CHAMP1, HTT
